Source: Rummagene, which extracts columns of genes from supplementary tables. Genes are given as human symbols even where the study used another organism, and not in the table's order.

Genes (11): RPS17, RPS18, RPS19, RPS20, RPS21, RPS23, RPS24, RPS25, RPS26, RPS27, RPS28
Column: bjsports-59-12-s001.pdf-2-

Genes (6): RPS17, RPS18, RPS19, RPS20, RPS21, RPS23
Column: bjsports-59-12-s001.pdf-4-

Paper: PMC12229061
